Paper: PMC9640723 (part 7 of 9)
Gene lists read by software from the paper's tables and supplementary files (Rummagene). Names were converted to human gene symbols, whatever the organism studied; row order is not kept.

Column: 41467_2022_34523_MOESM11_ESM.xlsx-Breast_del_genes_conf_90-6p12_1
Caption: by tumor type (Fig. 2c, d; Supplementary Figs. 4f, g and 5a–d; Supplementary Data **9**)  Dataset 9
Genes (769): CUL9, DCDC2, BEND3, C6orf47, SNX3, GPRC6A, UNC5CL, MRS2, HSPA1B, SPACA1, BMP5, MAK, METTL24, HLA-E, PGK2, RRP36, DPPA5, GFOD1, PPP1R3G, MYO6, HSD17B8, DDR1, SMIM8, PRIM2, PPP1R18, DAAM2, SRF, RANBP9, HLA-DRB5, TEAD3, KCNK5, BICRAL, TJAP1, CUL7, H2BC3, POU5F1, OR10C1, PAK1IP1, YIPF3, NT5DC1, POPDC3, RIPPLY2, GRM4, TNFRSF21, GOPC, MAP3K7, EEF1A1, SEC63, MTRES1, SLC17A1, VARS1, H3C2, ZNF76, DEFB113, ASCC3, BAK1, SMIM13, PTCHD4, RFX6, HMGCLL1, BTN3A2, GNMT, SCML4, CMTR1, ASF1A, ECI2, TRAF3IP2, DRC5, H4C1, GMPR, RNGTT, FAM217A, H2BC1, ROS1, PSMB8, GJB7, CALHM5, EFHC1, POM121L2, TBC1D22B, BTN3A3, H3C1, FBXL4, XPO5, TMEM217, COX7A2, SLC44A4, ELOVL4, MMUT, SNRPC, RSPH4A, RXRB, ANKS1A, HSPA1A, NCR3, LSM2, PNISR, RPF2, CLPSL2, MRPS18A, PRDM13, WRNIP1, PIM1, DXO, BPHL, KIAA0319, PRRC2A, FRS3, TAP1, H2AC7, DTNBP1, H3C12, SESN1, ETV7, NUS1, TRIM39, PPT2, MRPL2, UQCC2, VGLL2, HMGN4, CD109, TBX18, HLA-C, POLR1C, MCUR1, BAG2, EEF1E1, ZKSCAN3, H2AC13, EXOC2, NKAPL, H2BC14, GPX5, RSPH9, GPR6, SKIC2, NUDT3, LY6G6C, RIOK1, LRRC1, ANKRD6, OR2B2, MEP1A, KIF6, TULP1, KLHL31, HDGFL1, PSMB9, PRSS16, GCNT2, TRIM39-RPP21, CCN6, H4C8, FAM184A, TAPBP, H3C6, SLC35B2, ADTRP, RWDD2A, CGA, ZNF311, TRAM2, PPIL6, BTN1A1, BEND6, ZNF322, TRIM31, TFAP2A, MICB, ZKSCAN4, RBM24, OR12D3, PPIL1, CYB5R4, SNRNP48, MLN, TREML4, GLP1R, H2BC11, KPNA5, SSR1, SAPCD1, ALDH5A1, CLIC1, USP45, B3GALT4, CAPN11, C4B, H4C12, SLC39A7, SPATS1, AKIRIN2, CDKAL1, OR2J3, HLA-DRA, TREM1, TUBB, OR11A1, SIRT5, NELFE, DLK2, SOX4, CD2AP, CCND3, PAQR8, ZSCAN31, TCF19, HLA-A, ZUP1, SMAP1, FANCE, NQO2, LIN28B, CDK19, PRRT1, SLC35A1, TREM2, HLA-G, MOCS1, SOBP, FUT9, PGC, SLC22A7, IBTK, FIG4, FILIP1, LMBRD1, HTR1B, PRP4K, MANEA, KLC4, CRIP3, FKBPL, HMGA1, MCHR2, HLA-F, HIVEP1, RHAG, PPP1R11, B3GAT2, MED20, TSPYL4, H3C7, RPL10A, CPNE5, H1-6, ATXN1, OR2H2, APOBEC2, DSP, PRICKLE4, ENPP4, HFE, DEF6, ZNF451, RFPL4B, KCTD20, OR2B3, ITPR3, RRAGD, WDR46, KIF13A, FAXC, KLHDC3, NEDD9, UFL1, HLA-DMB, DNPH1, H4C11, BMP6, TMEM170B, H3C4, DEFB114, BCKDHB, AGER, NOL7, VEGFA, TAF11, LY86, TSPO2, TPMT, GSTA3, LEMD2, CSNK2B, TMEM14B, C6orf89, SH3BGRL2, OARD1, MEA1, DDO, CDC50A, CFAP206, TDRD6, PLN, DEFB110, TINAG, OR14J1, WASF1, ADGRB3, DCBLD1, HLA-DPB1, FGD2, AMD1, SYNGAP1, LYRM2, GCM2, MDFI, HLA-DOA, PNRC1, BACH2, IRF4, IRAK1BP1, TRIM27, KHDC3L, DDX39B, TSPYL1, AIF1, NRSN1, FHL5, ZKSCAN8, NDUFAF4, HSF2, TPBG, CRISP2, RNF182, MLIP, EDN1, LRRC73, GNL1, TRAPPC3L, ILRUN, GRIK2, GTF3C6, RPL7L1, GPLD1, SDHAF4, MSH5, SIM1, PPP1R10, LAMA4, RPP40, BTN2A1, RTN4IP1, HLA-DMA, F13A1, KCNK17, H3C10, MTCH1, HSP90AB1, CAP2, FOXO3, BRPF3, GPR63, TRIM26, PI16, PGM3, HDAC2, RIMS1, CGAS, OOEP, ARMC2, CDC5L, RING1, OR2J2, SLC22A16, H2AC8, TFAP2D, MCM3, FOXF2, LTB, ID4, HLA-DRB1, H2AC16, CD164, RCAN2, PSORS1C1, OR2W1, PSORS1C2, PEX39, POU3F2, GLO1, SACK1B, KDM1B, IMPG1, H4C3, H2AC17, CRISP1, FARS2, MDN1, SERINC1, DSE, NFKBIL1, TCP11, MCCD1, PRDM1, ABCC10, H2AC11, WHR1, GPX6, RIPOR2, FAM135A, H2AC14, MYLIP, TENT5A, BLOC1S5, CNPY3, BAG6, MPIG6B, NUP153, MRAP2, KCNK16, FOXQ1, MUC21, TFEB, CAGE1, H2BC5, ZSCAN12, DOP1A, MAN1A1, RGL2, KHDRBS2, CD83, ATP6V1G2, C2, ZNF292, H2AC12, CLPSL1, RAB23, AFG1L, UBR2, COL21A1, CILK1, COQ3, IP6K3, TBC1D32, C6orf15, TOMM6, HCRTR2, SLC17A4, IL17A, OR2H1, KCNQ5, CUTA, H4C7, PNPLA1, C6orf141, HLA-B, MAD2L1BP, UBD, ELOVL2, UBE2J1, H4C2, COL11A2, MUC22, SMPD2, PHF1, PXDC1, FBXO9, HLA-DQB1, SLC26A8, H2AC6, SUPT3H, OR5V1, CCDC167, FOXP4, GTPBP2, H2BC15, CEP162, DAXX, H2AC15, TBCC, TUBE1, CNR1, FRK, MAPK13, NCR2, NEU1, FYN, PBX2, ADGRF4, MRPS10, H4C6, ZSCAN16, CCNC, LTA, GSTA2, MTO1, LST1, ZBTB12, AK9, GMNN, PTK7, TTBK1, RREB1, NFKBIE, H4C9, SLC60A2, TRIM15, DNAH8, HLA-DQA1, ZSCAN23, ZNF391, HMGN3, SAYSD1, H3C3, SNAP91, BTN3A1, ZBTB9, CEP57L1, POPDC1, H2BC12, GCM1, ZSCAN9, PREP, COL9A1, H1-5, PSMG4, ABT1, CARMIL1, FKBP5, DUSP22, TBC1D7, HLA-DOB, HLA-DQB2, ZFP57, PRSS35, BNIP5, TMEM63B, SCGN, ZBTB22, GABBR1, TNXB, CCHCR1, GMDS, HLA-DQA2, LYRM4, ME1, MDGA1, GJA1, PDSS2, TRIM40, RWDD1, E2F3, TNF, TMEM151B, CYP39A1, SNX14, MOG, GUCA1A, CASP8AP2, H4C4, SCUBE3, TRIM38, EHMT2, ATF6B, SRPK1, SLC17A5, DHX16, KLHL32, C4A, COL12A1, GJA10, FAM8A1, TDP2, SERPINB1, C6orf52, TUBB2A, LRFN2, DDX43, HTR1E, ZNF318, ZFAND3, GTF2H4, SLC35B3, C6orf62, H1-1, CLIC5, ZNF165, LY6G5C, ZBTB24, DST, DDAH2, OGFRL1, CALHM6, PEX6, POLH, CDKN1A, SLC29A1, USP49, FAM50B, VARS2, DEK, PRR3, SMIM29, H1-4, VWA7, TSBP1, SENP6, SRSF12, TREML2, SFTA2, GUCA1B, ARMC12, HACE1, H2AC4, PRL, EPHA7, TFAP2B, KIFC1, LHFPL5, RUNX2, ZNF184, BLTP3A, ABHD16A, CYP21A2, NFYA, RNF8, MYLK4, PFDN6, GSTA5, CFB, SLC25A27, H3C11, RNF144B, FLOT1, H2AC1, MCM9, SERPINB6, BTBD9, STK38, TMEM14C, COL10A1, GFRAL, PGBD1, HSPA1L, GABRR1, PTP4A1, RIPK1, POLR1H, SYNCRIP, GSTA1, IL17F, TMEM14A, APOM, FOXC1, GLYATL3, MRPL14, ORC3, PRPH2, SLC22A23, FAM162B, SLC17A3, H4C13, NRN1, SLC16A10, BTNL2, NOTCH4, H4C5, GPSM3, RNF5, H2BC9, CEP85L, REV3L, GABRR2, TXNDC5, KIAA1586, MAS1L, SRSF3, MBOAT1, EGFL8, BTN2A2, KHDC1L, PACSIN1, MAPK14, UBE3D, H1-3, C6orf132, ENPP5, PHACTR1, SERPINB9, PTCRA, TRERF1, VPS52, BRD2, LY6G5B, C6orf136, MDC1, ZSCAN26, HLA-DPA1, LGSN, JARID2, TAF8, PKHD1, H2BC17, HUS1B, RPP21, GCLC, TTK, GSTA4, SLC17A2, ATG5, CRISP3, TREML1, ABCF1, FAM229B, H2BC13, KHDC1, ELOVL5, PHF3, PHIP, SYCP2L, PXT1, CDYL, ATAT1, EYS, CDC40, ADGRF5, OSTM1, GPANK1, CLPS, PLA2G7, LCA5, SLC35F1, RPS18, NRM, LY6G6F, MMS22L, PPARD, H1-2, BYSL, LY6G6D, RNF39, TRIM10, TUBB2B, OR2B6, OR12D2, QRSL1, NHLRC1, IER3, SPDEF, MRPS18B, ACOT13, TAP2, CENPQ, DEFB112, H3C8, RPS10, MICAL1, MUCL3, OPN5, PPP2R5D, RPS10-NUDT3, HS3ST5, AGPAT1, C6orf163, CALHM4, ADGRF1, RARS2, ERVFRD-1, PM20D2, COL19A1, MARCKS, NT5E, AARS2, NR2E1, SCAND3, MICA, CDSN

Column: 41467_2022_34523_MOESM11_ESM.xlsx-Breast_del_genes_conf_90-11q12_1
Caption: by tumor type (Fig. 2c, d; Supplementary Figs. 4f, g and 5a–d; Supplementary Data **9**)  Dataset 9
Genes (12): OR5AP2, OR8J1, OR5M8, OR5AR1, OR8U3, OR5M10, OR8U1, OR5M3, OR5M9, OR5M11, OR8K1, OR5M1

Column: 41467_2022_34523_MOESM11_ESM.xlsx-Breast_del_genes_conf_90-1q32_1
Caption: by tumor type (Fig. 2c, d; Supplementary Figs. 4f, g and 5a–d; Supplementary Data **9**)  Dataset 9
Genes (451): RCOR3, DNAH14, PPFIA4, CEP350, CD55, OPN3, OR1C1, PGBD2, SNAP47, ACTN2, BPNT1, FLVCR1, GUK1, INAVA, MTR, RD3, TSNAX, ARV1, OR11L1, GOLT1A, MIA3, PGBD5, VN1R5, HHIPL2, MAPKAPK2, WNT9A, USH2A, CHML, C4BPA, RRP15, ZBTB18, H3-3A, MDM4, PLD5, SPRTN, SUSD4, SLC41A1, AHCTF1, ODR4, ATP6V1G3, TAF5L, C1orf53, LHX4, TPR, NMNAT2, FSAF1, F13B, BRINP3, ZBTB41, SPATA45, AIDA, ARID4B, CAPN9, KIF21B, SYT2, NUCKS1, REN, TLR5, DISP1, FCAMR, GPR37L1, AVPR1B, BROX, ACTA1, PIK3C2B, OR2M4, EDARADD, KCNT2, CNIH4, ASPM, CD34, CHRM3, LBR, ANGEL2, ZNF670, FAM163A, GALNT2, NENF, NPL, ARL8A, OR2T4, SMYD3, PTGS2, CR1L, ZNF678, KCNK2, CACNA1S, ZNF496, GJC2, TRMT1L, OR2T33, SMYD2, SLC26A9, ANGPTL1, OR2T35, PROX1, OR2M3, TMCC2, KIF26B, NCF2, OR2T34, PARP1, RNASEL, TMEM81, TMEM183A, ZNF672, CAPN2, PTPN14, PPP1R12B, CFHR1, EPHX1, CD46, IL24, FBXO28, GLRX2, RGS16, APOBEC4, CAMK1G, AKT3, XPR1, ZNF648, CAPN8, DUSP10, CHI3L1, NFASC, TIMM17A, SDE2, OR2M2, SERTAD4, KCNK1, NPHS2, ADSS2, NIBAN1, NUP133, PYCR2, AGT, HMCN1, OR2T5, ELK4, FAM177B, RABGAP1L, EDEM3, OR14A16, DTL, SH3BP5L, MARK1, OPTC, JMJD4, RBM34, CFHR2, CDK18, GPR25, GPATCH2, GCSAML, GREM2, OR2T29, AXDND1, NVL, RGS21, OR2M7, RGS8, LHX9, INTS7, ZBED6, KLHL12, RNPEP, TRIM11, STX6, ZNF281, KCTD3, ADORA1, RGL1, CSRP1, TOMM20, TRAF3IP3, SWT1, ZNF695, LEMD1, IL20, TP53BP2, PIGR, ATF3, TDRD5, DSTYK, COA6, RHOU, FMN2, C4BPB, YOD1, GNG4, TRAF5, LEFTY2, TNNT2, FAM89A, VASH2, TOR3A, KLHDC8A, CR2, RPS6KC1, OR2T12, MRPL55, GGPS1, PRSS38, SLC30A10, OR2G3, TRIM67, SMG7, SDCCAG8, DHX9, TAF1A, PTPN7, TEDDM1, EIF2D, TOR1AIP2, MAP1LC3C, KMO, OR14I1, GNPAT, PTPRC, DENND1B, WNT3A, LAMB3, FH, NSL1, DDX59, RABIF, RGS2, NR5A2, CYB5R1, RYR2, CAMSAP2, GPR137B, QSOX1, PSEN2, LPGAT1, PFKFB2, BATF3, NEK2, CFHR3, RAB3GAP2, IRF6, RASAL2, IL19, PCNX2, RAB29, C1orf21, BTG2, H3-4, CDC42BPA, PAPPA2, EXO1, SCCPDH, CTSE, KISS1, ADIPOR1, C1orf35, PRG4, BRINP2, OR2L13, NTPCR, OR13G1, SLC30A1, IPO9, CR1, IGFN1, SEC16B, RGS1, OR2G6, GARIN4, PPP2R5A, FMOD, HNRNPU, COP1, SHCBP1L, ERO1B, SOAT1, OR14C36, OR6F1, UBE2T, C1orf198, SLC35F3, KCNH1, C1orf115, LMOD1, TEX35, RALGPS2, KIAA1614, G0S2, PLEKHA6, CNST, OR2L2, SHISA4, TATDN3, OR2G2, CNIH3, ZP4, HEATR1, RGS18, CATSPERE, OR2T8, OR2T11, OR2M5, C1orf74, ARPC5, TNN, RGS7, IER5, RO60, LAX1, OR2B11, RBBP5, TOR1AIP1, ELF3, MRPS14, PACC1, CDC73, SRGAP2, SLC60A1, LAMC2, OR2T27, RGSL1, OR2L8, CRB1, URB2, CCDC185, ARF1, H2BC26, MIXL1, UCHL5, DYRK3, PDC, ATP2B4, TTC13, KIAA0040, ABL2, COX20, LYST, HLX, ZNF669, OBSCN, ZC3H11A, TRIM17, PLXNA2, RASSF5, TFB2M, LEFTY1, LGR6, EXOC8, STUM, WDR26, ZNF692, OR2T6, OR2L3, GLUL, RAB4A, IL10, LIN9, TNNI1, IARS2, OR2T2, C1orf116, ITPKB, RGS13, TMEM63A, SLC45A3, ASTN1, MAP10, LRRN2, SIPA1L2, ZNF124, IKBKE, OR2T10, NUAK2, CCSAP, ABCB10, CHIT1, PHLDA3, SNRPE, CFHR5, SPMIP3, LAMC1, OR2T1, SOX13, SRP9, ENAH, ACBD6, FCMR, NAV1, DISC1, HHAT, IBA57, DESI2, DRC8, CFHR4, RUMY1, TGFB2, TARBP1, CACYBP, ETNK2, SYT14, RNF187, COLGALT2, PPP1R15B, LAD1, WDR64, CNTN2, DEGS1, ACBD3, COG2, NID1, CFH, PLA2G4A, IRF2BP2, OR2AK2, RNF2, CEP170, TSEN15, NLRP3, PRELP, LGALS8, COQ8A, TMEM9, CACNA1E, KDM5B, EGLN1, SPATA17, MYBPH, FAM20B, EPRS1, OR2T3, B3GALT2, OR2C3, PM20D1, CENPF, B3GALNT2, NEK7, IVNS1ABP, ESRRG, PKP1, OR2W3, RHEX, TBCE, UTP25, KIF14, TRIM58, TNR, MR1, MYOG, H2AC25, HSD11B1, LYPLAL1

Column: 41467_2022_34523_MOESM11_ESM.xlsx-Breast_del_genes_conf_90-3p14_2
Caption: by tumor type (Fig. 2c, d; Supplementary Figs. 4f, g and 5a–d; Supplementary Data **9**)  Dataset 9
Genes (600): CD200R1, POU1F1, ARHGAP31, UBA3, CLDND1, SUCLG2, NME6, TMA7, CDCP1, CFAP20DC, APPL1, ZNF148, USP4, ATG3, ZMYND10, SLC49A4, BFSP2, SEC61A1, MITF, SLC9C1, LRRC2, DOCK3, ITIH3, LSMEM2, OR5K3, FAM107A, DCBLD2, HSPBAP1, BOC, ALS2CL, RABL3, FAM162A, ARL13B, QTRT2, TSC22D2, SEMA3F, CCDC80, GYG1, ERC2, CCDC12, DZIP3, XCR1, PPM1M, RPN1, ZBTB38, BSN, KLHL40, ACTR8, HLTF, EIF4E3, ANAPC13, DTX3L, NCKIPSD, IFT122, FOXL2NB, SPSB4, CXCR6, DBR1, GSK3B, PRKCD, HYAL3, PROS1, HMCES, U2SURP, ZNF501, ZNF654, STIMATE, GPX1, MYLK, PXK, CAMKV, PDIA5, HEG1, PCBP4, SLC25A20, VGLL3, CELSR3, GLT8D1, RAB6B, ZPLD1, PSMD6, CD96, HHATL, ABI3BP, FOXP1, MAP4, GABRR3, OR5H14, GUCA1C, ACAD9, DNASE1L3, IL20RB, GRAMD1C, ARIH2, ABHD10, IFRD2, CCDC66, DZIP1L, OR5AC2, NT5DC2, COMMD2, IQCB1, DAG1, CCDC13, ASTE1, CCDC14, NEK11, ABHD14A, ZNF35, RPL29, HPS3, NR1I2, MYL3, WNT5A, B4GALT4, GTF2E1, POMGNT2, TAFA4, ITGB5, FRMD4B, EFCAB12, CADM2, FLNB, OR5K4, TAGLN3, NBEAL2, WWTR1, EFCC1, FEZF2, CD47, TRMT10C, RUVBL1, DALRD3, TKT, TOPAZ1, TREX1, KLF15, TMEM115, TCAIM, ALG1L2, TMEM158, DHX30, EPHA3, GP9, MSL2, PRKAR2A, OR5H15, TIMMDC1, FILIP1L, SLC15A2, ZNF660, TRAIP, OR5H1, DRD3, CIP2A, CYP8B1, RHOA, TRH, SCAP, ABHD14A-ACY1, AMOTL2, KIAA1143, CD86, PRR23C, PLS1, RBP2, ACY1, KLHDC8B, ESYT3, TMEM45A, ISY1-RAB43, GPR156, ZBTB11, CADPS, IP6K1, EXOSC7, PARP15, MYH15, OR5K1, THOC7, IL17RB, UBA5, MAPKAPK3, SLC6A20, RPL24, SMARCC1, STAB1, COL6A5, TASOR, NDUFB4, C3orf62, CCDC191, MRPS22, BBX, SLC9A9, ALDH1L1, LAMB2, RNF13, SLC25A36, CCR2, CCK, TMEM89, KALRN, PLSCR5, EPHA6, NPHP3, PDZRN3, FOXL2, IQCF3, RHO, EEFSEC, XRN1, RBM15B, CHST13, CACNA2D3, HHLA2, NEK4, HGD, CACNA1D, STAG1, MANF, IHO1, LSAMP, SEMA5B, CCDC51, KIF9, ITIH1, RASSF1, HEMK1, IQCF5, HTR1F, TLR9, CD200R1L, NIT2, NDUFAF3, LRRC58, GXYLT2, SLCO2A1, CEP15, EOGT, TGM4, GPR62, HACD2, UQCRC1, KLHL18, NMNAT3, IQCF6, PLOD2, CFAP91, FHIT, ZDHHC3, PDHB, ARMC8, EAF2, PHLDB2, ARL6, TMF1, FBXW12, DENND6A, CLEC3B, SEC22A, CAMP, IFT57, PTH1R, CCR5, PXYLP1, SNX4, IQCF2, CCR1, CHCHD6, PRICKLE2, PRR23A, HYAL2, CGGBP1, ASB14, ZNF445, MBD4, SLC26A6, GAP43, LNP1, SPINK8, USP19, PLCXD2, PARP9, LIMD1, COPG1, KPNA1, CNTN3, RAD54L2, RNF123, TUSC2, ATXN7, GRM2, MST1, SLC35G2, STX19, CPA3, FAIM, SLC35A5, LRTM1, GK5, ROPN1, WDR82, PRR23B, P4HTM, AMT, ALAS1, PPP2R3A, ARF4, PLSCR1, NKTR, HYAL1, TRPC1, PARP3, IGSF11, CP, SENP7, KCTD6, OR5K2, SFMBT1, GCSAM, QRICH1, CMSS1, ZBTB20, USF3, SETD2, GASK1A, GTPBP8, TMIE, SELENOK, SPCS1, PHF7, ADCY5, ADPRH, MRAS, ZNF589, NME9, TRIM42, BTLA, TAFA1, ZNF717, HIGD1A, ILDR1, SLC38A3, SERP1, EBLN2, GBE1, PLXNA1, PBRM1, GPR27, NICN1, PPP4R2, RFT1, ABHD14B, KIF15, A4GNT, PIK3CB, POC1A, DUSP7, ACOX2, ZBED2, DPPA4, KY, NPRL2, ACAD11, PDE12, RAB7A, NAA50, IMPG2, GPR15, IP6K2, NSUN3, CLDN18, UBA7, PARP14, ABTB1, RTP3, AGTR1, TMPRSS7, ZXDC, COL6A6, POLQ, SIDT1, TNNC1, RAB43, SHISA5, CFAP44, CNBP, ROBO2, GNAT1, RBP1, DHFR2, NCK1, ARGFX, LMOD3, SEMA3B, GLYCTK, IQCF1, ABHD6, RYBP, PIK3R4, PAQR9, CDHR4, RRP9, COX17, ADGRG7, OSBPL11, PLA1A, SRPRB, LYZL4, CLSTN2, CDV3, APEH, PODXL2, MORC1, GNL3, KRABD1, CASR, LZTFL1, COL8A1, PCCB, ABHD5, INKA1, KBTBD8, ZNF662, CACNA2D2, ADAMTS9, SLC41A3, SPICE1, ANKUB1, PCNP, MAGI1, RBM5, HESX1, TMEM39A, IMPDH2, ZIC1, TWF2, BAP1, PFKFB4, FSTL1, COL7A1, KBTBD12, SOX14, DPPA2, ZDHHC23, EPHB1, CD80, SHQ1, RASA2, CCRL2, CBLB, SLC25A26, TM4SF4, ZIC4, CEP97, AMIGO3, MCM2, ATR, ATP1B3, SLMAP, SACM1L, LRIG1, ANO10, PFN2, MRPL3, TM4SF18, CPOX, CCR3, NFKBIZ, GRK7, CISH, ATP2C1, ZNF502, UMPS, ELP6, ROPN1B, PLXND1, SNTN, DNAH12, PTPRG, PRSS50, ZBTB47, WDR6, LTF, MUSTN1, UCN2, NISCH, UPK1B, CSTA, SLC12A8, TCTA, ARL6IP5, PCOLCE2, FBXO40, GNAI2, SPATA12, H1-8, CHMP2B, TPRA1, TMCC1, CFAP92, CEP70, CCDC71, TFDP2, C3orf18, RPP14, DCAF1, WDR5B, ZNF80, LARS2, CCDC54, GMPPB, UROC1, TEX55, CD200, CRIPTO, TMEM108, C3orf52, CHDH, TRAT1, TIGIT, RIOX2, PROK2, MON1A, C3orf22, TMEM42, CHST2, TF, FYCO1, TXNRD3, RBM6, CPNE4, COPB2, SNRK, PLSCR2, DNAJB8, ST3GAL6, PLSCR4, H1-10, ZKSCAN7, OR5H6, SS18L2, CSPG5, RETNLB, NECTIN3, RMP64, DNAH1, SYNPR, RNF7, RYK, OR5H2, NUDT16, HCLS1, ATRIP, ATP6V1A, CEP63, NXPE3, PLXNB1, POPDC2, CCR9, STIMATE-MUSTN1, SEMA3G, ISY1, GATA2, ZNF197, TBC1D23, DCP1A, GOLGB1, TOMM70, MST1R, MIX23, C3orf38, DIPK2A, DNAJC13, POGLUT1, IL17RD, C3orf49, ACP3, CPB1, UQCC5, CFAP100, PTPN23, TOPBP1, ITIH4, TM4SF1, STXBP5L, FRG2C, ALCAM, TFG, SEC22C, VIPR1, MUC13, FAM3D, TEX264, CYB561D2, MGLL, ROBO1, CDC25A, ARHGEF3

Column: 41467_2022_34523_MOESM11_ESM.xlsx-Breast_del_genes_conf_90-9p21_1
Caption: by tumor type (Fig. 2c, d; Supplementary Figs. 4f, g and 5a–d; Supplementary Data **9**)  Dataset 9
Genes (680): C8G, SSNA1, NR5A1, RPL7A, SIGMAR1, TPRN, RORB, TAL2, DDX31, IFT74, CER1, SIT1, RBM18, GABBR2, NELFB, PHPT1, PABIR1, ATP6V1G1, TOR1B, PDCL, IL11RA, NTMT1, ZBTB34, OR13F1, AQP7, DIPK1B, SH3GLB2, TSC1, NIPSNAP3A, FAM120A, CNTFR, TXNDC8, C9orf78, DAB2IP, ELAVL2, ZBTB26, BICD2, HDHD3, NMRK1, NUP188, CAVIN4, AGTPBP1, LRRC19, TMEM268, ARID3C, NAIF1, SAXO1, PTGS1, MVB12B, CEMIP2, NUP214, SPATA31D1, FIBCD1, ZER1, COL15A1, TMEM203, CFAP95, IFNA4, DNAI1, CD72, STOM, NDOR1, TUT7, ZFP37, ZDHHC12, PSIP1, SEMA4D, SH2D3C, BRD3OS, TESK1, FBP1, FGD3, RPS6, OR2K2, ADAMTSL2, PIGO, BAAT, NACC2, GBA2, NPDC1, FREM1, DYNC2I2, CCIN, NFIB, DNM1, SET, IFNA16, NDUFA8, ELP1, PPP6C, ANKRD20A1, TUBB4B, ECM2, SLC2A6, MRRF, GAS1, ORM1, PRUNE2, OR13J1, FUBP3, DCAF10, IFNA2, CNTNAP3B, UNC13B, POLE3, NUTM2F, C9orf50, S1PR3, FAM120AOS, SPATA31D4, KCNT1, HSDL2, NOL8, FBP2, MAN1B1, OLFML2A, TTC16, RPL35, C9orf72, ZNF189, IPPK, FOXB2, PHYHD1, SMU1, AUH, ABCA1, TLE1, OR13C8, SARDH, GALNT12, TDRD7, ALG2, TRIM14, SPATA31A6, PLAA, GTF3C4, GRHPR, RNF208, NTNG2, TJP2, MIGA2, NFIL3, HABP4, APTX, PTGR1, SLC24A2, PIERCE1, GDA, OR1J4, TOMM5, SLC35D2, BBLN, ANAPC2, CTNNAL1, SPTLC1, KIF12, CRB2, HEMGN, DCAF12, CA9, MYORG, MSANTD3, GLT6D1, ZBTB43, DOLK, OR13C9, LPAR1, PAPPA, CYLC2, KIF24, CNTLN, HACD4, BNC2, ARHGEF39, ENTPD2, AKNA, LCN10, RMI1, NPR2, SURF4, LCN8, RPL12, SLC27A4, ZNG1E, CLTA, ERP44, ECPAS, IFNA5, COL27A1, FAM219A, AJM1, TRPM6, LCNL1, TRIM32, CHMP5, OR1L3, PLPP7, CEP78, TRAF1, ABO, RIGI, CIMIP2A, ZNF79, IFNA8, SLC28A3, ABL1, ENTREP1, DNAJC25-GNG10, FPGS, DIRAS2, C9orf43, RXRA, GRIN3A, SPATA31E1, DENND1A, OR1L4, CCL27, TBC1D13, ALDH1A1, ACTL7B, LHX3, ZNF658, STXBP1, CDKN2B, SH3GL2, TOR4A, C5, SEC61B, PAEP, GKAP1, PTGES, BARX1, WDR31, RPP25L, CORO2A, IFNA1, FKTN, CRAT, DBH, SNAPC3, PAX5, AMBP, TMOD1, CDK9, TMEFF1, OR2S2, EXD3, LRRC26, TTC39B, PTAR1, ENTR1, ST6GALNAC4, ARPC5L, SLC46A2, DOLPP1, FCN2, NIBAN2, RUSC2, GOLM1, IFNK, SPOUT1, IFNA17, ENTPD8, TMEM141, TPM2, OR13C2, SLC25A25, SLC25A51, OMD, EPB41L4B, NEK6, OR13C5, FAM78A, BARHL1, PTGDS, SPATA31A3, SPAG8, SUSD1, PTPA, PBX3, AOPEP, NDUFB6, DCTN3, NFX1, SMC5, GRIN1, QRFP, PTGES2, HINT2, RASEF, SNX30, DNAJA1, CCDC183, ANKS6, ZBTB6, SHB, OSTF1, SPATA31G1, TSTD2, LHX2, MSMP, MAMDC4, SLC44A1, LCN6, AQP3, RAPGEF1, TGFBR1, ANXA1, GNA14, FOXD4L3, UBAP2, VPS13A, SPATA31A7, HRCT1, ZNF367, ERCC6L2, UBAC1, DNLZ, FKBP15, ZNF510, NOXA1, ABHD17B, KLF4, SURF1, RAD23B, GOLGA2, RALGPS1, SPIN1, NAA35, DPP7, IER5L, COQ4, KIF27, ABCA2, TNFSF15, MUSK, ABITRAM, APBA1, FBXW5, FNBP1, UBQLN1, B4GALT1, VCP, MELK, IFNA13, ZDHHC21, NOL6, EDF1, UAP1L1, MOB3B, TRUB2, AGPAT2, GLIPR2, ZNF782, DNAJB5, OR1L6, EGFL7, RNF183, ORM2, OLFM1, CNTRL, ALDH1B1, MORN5, CYSRT1, SUSD3, OR13C4, LAMC3, CIZ1, SURF6, TUSC1, RNF38, TRMT10B, ASTN2, KYAT1, RABEPK, FANCG, SPACA9, TTF1, ZFAND5, FUT7, FRRS1L, SPATA31C2, CEL, SCAI, TMEM215, GNG10, CCDC107, MAMDC2, CFAP77, RC3H2, OR1L8, SPINK4, SHOC1, NIPSNAP3B, PHF2, NR4A3, TAF1L, TTLL11, POLR1E, CFAP157, OR1Q1, FOXE1, CDC14B, GGTA1, SPATA31A5, EEIG1, MRPS2, ST6GALNAC6, SHC3, TXN, RNF20, NTRK2, SETX, PTBP3, C9orf152, RNF224, CAMSAP1, SLC71A2, PSMD5, OR1B1, RGS3, GSN, NANS, PPP3R2, PMPCA, TBC1D2, DPM2, LMX1B, PIP5K1B, CTSV, SLC31A2, PGM5, TOPORS, UGCG, ZBTB5, ZNF883, TMEM8B, NRARP, USP20, ACER2, RFK, GAPVD1, OBP2A, SVEP1, PRDM12, HAUS6, INVS, MED27, OR1L1, FRMPD1, ZNF483, DENND4C, NOTCH1, LCN15, SMC2, FRMD3, TMEM245, SPATA31C1, CARD9, URM1, GADD45G, TRAF2, STX17, TLR4, C9orf85, TMEM250, TRPM3, OR13C3, IFNW1, LRRC8A, OR1J1, GALT, TLN1, UBAP1, CCL21, GLE1, GNAQ, STPG3, RALGDS, GPR21, ROR2, ACTL7A, RGP1, QNG1, SECISBP2, NUDT2, SEC16A, FBXO10, FXN, IARS1, TMEM252, TEX10, TNFSF8, ZNF169, ADAMTS13, OGN, SOHLH1, SAPCD2, LHX6, LINGO2, MLLT3, RRAGA, EXOSC3, CCDC180, SLC31A1, C9orf153, ZNF618, TEK, IFNB1, IFNA6, DNAJC25, SLC34A3, IFNA14, PTCH1, ATOSB, ALDOB, VAV2, RABGAP1, GFI1B, MYMK, INIP, DMRTA1, FOXD4L5, WHRN, ALAD, PLIN2, ANGPTL2, TRMO, FANCC, GARNL3, NR6A1, OR1N2, CERCAM, IDNK, CDC26, SPTAN1, CCL19, ADAMTSL1, FAM163B, ANKRD18B, CTSL, PPP1R26, ENG, FBXW2, CREB3, TLE4, BSPRY, LCN9, LCN2, STKLD1, TOR1A, ENDOG, CDKN2A, GPSM1, FOXD4L4, MEGF9, EQTN, OR13D1, PCSK5, AK8, NXNL2, ENHO, LCN1, ISCA1, PIP5KL1, FCN1, ODF2, ASB6, NUTM2G, C9orf40, FOCAD, ZNG1F, ANKRD18A, UCK1, IFNA21, GCNT1, ASPN, TNC, PGAP4, CENPP, CARD19, NCS1, NCBP1, RECK, COL5A1, SNAPC4, CNTNAP3, CARNMT1, PRKACG, PRSS3, OR1K1, CDK5RAP2, UBE2R2, SURF2, IFNA7, ANP32B, FAM221B, STRBP, MAPKAP1, ZNF462, PTPN3, HNRNPK, WDR5, SPMIP6, AK1, GTF3C5, MSANTD3-TMEFF1, OBP2B, HSD17B3, OR1N1, BAG1, XPA, ASS1, MRPL50, SPATA31F1, GBGT1, REXO4, OR1J2, PALM2AKAP2, CAAP1, QSOX2, NINJ1, EXOSC2, PRRC2B, CACFD1, KLHL9, AIF1L, SYK, HSPA5, CDK20, PSAT1, KIAA1958, PKN3, MED22, ACO1, FOXD4L6, GOLGA1, LCN12, IFNA10, MTAP, INPP5E, PAXX, CCDC171, STOML2, PRRX2, GPR107, LRSAM1, CIMIP2B, FSD1L, PTPDC1, ZCCHC7, CKS2, RABL6, C9orf57, WNK2, RAB14, TMEM38B, OR5C1, KLF9, PRXL2C, PTRH1, DAPK1, PHF19, TMC1, POMT1, PSMB7, CLIC3, BRD3, ZNF484, PLPPR1, IGFBPL1, IFNE, PRPF4, SWI5, TOR2A, WDR38, SPATA31A1, GNE, ADGRD2, SLC2A8

Column: 41467_2022_34523_MOESM11_ESM.xlsx-Breast_del_genes_conf_90-10q25_1
Caption: by tumor type (Fig. 2c, d; Supplementary Figs. 4f, g and 5a–d; Supplementary Data **9**)  Dataset 9
Genes (695): VSIR, CHUK, WDFY4, HPSE2, RASGEF1A, PDSS1, HERC4, NPFFR1, SLC16A9, AKR1C8, FAM149B1, PAPSS2, NRBF2, RBM20, FAM24B, CALML5, CCNJ, C10orf90, RAB18, OPN4, GPR26, PPP3CB, NPM3, PDZD7, MTG1, EMX2, CYP2E1, NUDT5, DNAJC9, ABCC2, SFTPA2, ADRA2A, CDNF, ATP5MK, GBF1, HKDC1, PYROXD2, DDX50, CXCL12, CYP26A1, NSUN6, ZFYVE27, ARL5B, CDK1, PHYHIPL, SPMIP5, FUOM, TRUB1, PLAU, ANK3, ABRAXAS2, CCAR1, STAMBPL1, BMPR1A, POLL, TMEM273, GLRX3, TMEM236, P4HA1, HOGA1, COL13A1, AKR1C3, ZNF485, STK32C, WDR37, SCD, FHIP2A, HTRA1, UBE2D1, BLNK, SYT15, IDI2, CFAP70, DUSP29, PROSER2, ITGA8, ALOX5, KLLN, DNA2, NKX6-2, NEUROG3, CAMK2G, RBM17, AS3MT, CPEB3, KCNMA1, VPS26A, CH25H, PARD3, ECHS1, RPP30, FOXI2, GPAM, MEIG1, TAF3, MKI67, SLC16A12, SH3PXD2A, NEURL1, PPA1, AGAP5, SUV39H2, SLC18A2, TYSND1, CACNB2, ACADSB, INA, MRPL43, PPIF, HTR7, MYOZ1, ADAMTS14, SLC25A28, ITIH2, ZDHHC16, IFIT3, PLPP4, CLRN3, ADAM12, TNKS2, TEX36, MAT1A, RET, GDF10, CWF19L1, CHCHD1, ZNF438, LRMDA, R3HCC1L, TBATA, PTER, TIAL1, PFKFB3, MASTL, RASSF4, LOXL4, LHPP, FAM24A, GSTO2, MPP7, CFAP46, GOT1, MXI1, BUB3, FAM13C, CACUL1, A1CF, ANXA8L1, SEPHS1, CDH23, DUSP5, ECD, IL15RA, CCDC7, ANKRD30A, TRIM8, VAX1, CUTC, WAC, TFAM, INPP5A, ZFAND4, ABLIM1, EIF5AL1, PIK3AP1, GRID1, ZNF22, ANKRD26, PDCD4, ENKUR, IDE, MSRB2, MSS51, CTNNA3, PDLIM1, CUBN, OPALIN, IPMK, PLA2G12B, GDI2, WASHC2A, PI4K2A, NOC3L, MSMB, HACD1, BCCIP, SLC68A1, ADIRF, USP6NL, KIFBP, ARHGAP21, BMI1, NDST2, INPP5F, UROS, SPOCK2, FRAT1, EPC1, LRRTM3, SUFU, FRA10AC1, SVIL, ZNF365, EGR2, SEMA4G, AKR1C1, ZNF503, CSGALNACT2, PNLIPRP3, SLC29A3, PRKCQ, MYOF, LBX1, MKX, TRDMT1, PLCE1, TSPAN15, AP3M1, NOLC1, ATAD1, MCMBP, PDE6C, GAD2, NRG3, LRRC27, TMEM72, SFTPA1, EEF1AKMT2, HMX2, ITPRIP, TDRD1, DDIT4, LCOR, FXYD4, JCAD, BTBD16, PRF1, PCBD1, ENTPD1, SPAG6, PNLIP, IFIT2, KIAA1217, WAPL, PGBD3, PRKG1, ANXA11, ADAM8, MACROH2A2, FAS, CPXM2, DHTKD1, LDB3, CABCOCO1, C1QL3, ENO4, RUFY2, UTF1, SMNDC1, FAM241B, C10orf120, LRRC18, DHX32, FANK1, DKK1, PNLIPRP1, CNNM2, COMMD3, ANKRD22, C10orf95, COL17A1, DYDC1, TLL2, VTI1A, PNLIPRP2, NUDT13, TIMM23, MBL2, TAF5, PKD2L1, NET1, AVPI1, ANAPC16, BORCS7, TUBB8, CCDC6, C10orf62, PITRM1, GSTO1, RBP4, SPRN, LIPK, C10orf53, CYP26C1, POFUT4, AKR1C4, C10orf88, AKR1E2, REEP3, SORCS3, TMEM26, ITGB1, FAM25A, RPS24, MINDY3, DEPP1, HNRNPF, EIF4EBP2, BBIP1, LYZL1, C10orf71, CPN1, SMC3, ODAD2, DDX21, HIF1AN, CALY, ADK, SYCE1, PSD, ATE1, PFKP, BNIP3, UNC5B, SEC31B, OAT, TET1, ARMS2, CNNM1, DNAJC12, TM9SF3, GRK5, MAP3K8, ERCC6, ZNF32, HHEX, FRMPD2, APBB1IP, NUTM2A, HK1, CCSER2, OPTN, CCDC3, ANKRD1, PRAP1, SIRT1, CAMK1D, SHOC2, PDZD8, ABI1, UBTD1, CYP2C18, C10orf67, ACSL5, MGMT, CCDC172, EDRF1, NODAL, SORBS1, DNAJC1, NEBL, CYP2C9, PRXL2A, BTAF1, CHST15, PALD1, LARP4B, POLR3A, ADRB1, SFTPD, BTRC, BICC1, DPCD, KLF6, RNLS, NFKB2, ENTPD7, DCLRE1C, ELOVL3, RGR, CALML3, KIF20B, FRMD4A, BAMBI, ZDHHC6, KCNK18, FRG2B, NDUFB8, GDF2, CDC123, NRP1, ASAH2B, EXOC6, PRTFDC1, NUTM2D, MMP21, ARL3, MARVELD1, AFAP1L2, WASHC2C, FBXW4, JAKMIP3, ZWINT, AGAP9, HMX3, ANXA7, MINPP1, KNDC1, FAM171A1, CFAP58, CEP55, LRIT2, TLX1, NRAP, CISD1, PSTK, DCLRE1A, DNTT, CYP17A1, PCGF5, ASCC1, HABP2, ZNF511, MICU1, ACSM6, FGF8, CASP7, SRGN, KIN, TCTN3, SGMS1, TECTB, SFRP5, RSU1, ADARB2, KIF11, EXOSC1, PTPN20, CCDC186, ZMYND11, CYP2C19, PTPRE, CC2D2B, FRAT2, COMMD3-BMI1, IL2RA, INSYN2A, ANKRD2, PITX3, TUBGCP2, IDI1, OLAH, MMRN2, GATA3, ACBD5, ARID5B, WNT8B, ANXA8, LYZL2, PHYH, PTCHD3, ADD3, LIPN, GOLGA7B, PANK1, CALHM1, FAM25G, DRGX, TCERG1L, GPR15LG, AGAP6, ACTA2, PCGF6, SLC39A12, RPP38, SLC18A3, RRP12, CELF2, LGI1, NKX1-2, NSMCE4A, PPP2R2D, SH2D4B, HSPA14, CUZD1, ZNF33B, PAOX, PDCD11, STN1, NHLRC2, VIM, DOCK1, XPNPEP1, EBLN1, LRIT1, GFRA1, OGA, ASAH2, SLC25A16, SAR1A, CYP2C8, DUX4, MRPS16, ALDH18A1, TACC2, FBXL15, ZNF248, AGAP4, LZTS2, GTPBP4, TASOR2, SFR1, ZNF25, SHLD2, CRTAC1, DNAJB12, ARMC3, ANTXRL, FAM170B, FZD8, ARHGAP22, SAMD8, TACR2, SLIT1, PIP4K2A, RBP3, PWWP2B, MYO3A, IFIT1, RGS10, ZNF518A, USP54, MRC1, SEC23IP, ARHGAP12, COX15, MORN4, EIF3A, SKIDA1, GPR158, PPRC1, PLAC9, HELLS, C10orf105, HNRNPH3, BAG3, LIPM, PRDX3, WBP1L, NCOA4, SNCG, NANOS1, LRRC20, DMBT1, MYPN, ACBD7, SFXN4, DPYSL4, KIF5B, LIPA, CUEDC2, UCMA, STOX1, WDR11, CREM, SEC24C, CHST3, HECTD2, PRLHR, ZNF487, FBH1, HPS1, OIT3, ARHGAP19, GLUD1, SLC35G1, OR13A1, MCU, ATRNL1, ZNF37A, CCNY, KCNIP2, EBF3, THNSL1, COMTD1, ZMIZ1, SORCS1, AKR1C2, LIPF, FFAR4, GJD4, UPF2, VDAC2, MAPK8, ATP5F1C, FAM204A, OGDHL, RAB11FIP2, SLF2, BLOC1S2, SHTN1, SYNPO2L, ZNF488, BMS1, LIPJ, ST8SIA6, ARMH3, FGFBP3, SLK, TSPAN14, CSTF2T, ZCCHC24, KAZALD1, STAM, CUL2, PAX2, HPS6, PLEKHS1, CHAT, PGAM1, VSTM4, NKX2-3, NPS, OTUD1, VCL, CTBP2, IFIT5, MMS19, TCF7L2, ADO, VENTX, AIFM2, ZEB1, CDHR1, ACTR1A, ZNF33A, VWA2, TBC1D12, UCN3, FAM25C, PBLD, NMT2, PARG, SUPV3L1, PTF1A, IKZF5, IFIT1B, DNMBP, PTEN, NT5C2, DLG5, PPP1R3C, MCM10, LDB1, FAM107B, HSPA12A, DYDC2, CFAP43, SFMBT2, SEC61A2, ZRANB1, RTKN2, ITIH5, CALHM3, ADGRA1, PCDH15, DENND10, CALHM2, PSAP, KAT6B, ANKRD16, ZSWIM8, TUBAL3, SGPL1, PRPF18, MTPAP, PLEKHA1, ECHDC3, PLXDC2, ATOH7, FAM53B, ZNF239, FGFR2, ASB13, BEND7, JMJD1C, ERLIN1, YME1L1, SFXN2, RHOBTB1, DIP2C, MLLT10, GPRIN2, GHITM, SFXN3

Column: 41467_2022_34523_MOESM11_ESM.xlsx-Ovary_amp_genes_conf_90-8q24_21
Caption: by tumor type (Fig. 2c, d; Supplementary Figs. 4f, g and 5a–d; Supplementary Data **9**)  Dataset 9
Genes (61): KCNQ3, CYRIB, ANXA13, KHDRBS3, ADCY8, TAF2, EFR3A, FAM91A1, TNFRSF11B, SLA, ZHX1, KLHL38, ZFAT, TYW2, NDRG1, POU5F1B, WASHC5, SAMD12, MRPL13, GSDMC, TATDN1, CCN4, PHF20L1, NDUFB9, MTSS1, SQLE, MTBP, DNAAF11, TMEM65, RNF139, HHLA1, SNTB1, NTAQ1, MED30, MAL2, MYC, TRIB1, FBXO32, DERL1, SLC30A8, DEPTOR, ST3GAL1, ASAP1, FER1L6, COLEC10, ATAD2, OC90, COL14A1, TMEM71, ENPP2, TBC1D31, C8orf76, NSMCE2, EXT1, ZHX2, LRATD2, TG, ZNF572, HAS2, SACK1A, DSCC1

Column: 41467_2022_34523_MOESM11_ESM.xlsx-Ovary_amp_genes_conf_90-6p25_1
Caption: by tumor type (Fig. 2c, d; Supplementary Figs. 4f, g and 5a–d; Supplementary Data **9**)  Dataset 9
Genes (32): SERPINB6, FARS2, GMDS, WRNIP1, DUSP22, TUBB2B, CDYL, NQO2, FOXQ1, EXOC2, TUBB2A, SLC22A23, NRN1, FOXC1, HUS1B, FAM217A, MYLK4, FAM50B, RIPK1, F13A1, LYRM4, SERPINB9, RPP40, BPHL, PPP1R3G, IRF4, PXDC1, PSMG4, FOXF2, ECI2, PRP4K, SERPINB1

Column: 41467_2022_34523_MOESM11_ESM.xlsx-Ovary_amp_genes_conf_90-3q29
Caption: by tumor type (Fig. 2c, d; Supplementary Figs. 4f, g and 5a–d; Supplementary Data **9**)  Dataset 9
Genes (13): SENP5, PIGZ, PAK2, FYTTD1, RUBCN, LRCH3, NCBP2, RPL35A, LMLN, BDH1, DLG1, DRC9, MELTF

Column: 41467_2022_34523_MOESM11_ESM.xlsx-Ovary_amp_genes_conf_90-2q24_2
Caption: by tumor type (Fig. 2c, d; Supplementary Figs. 4f, g and 5a–d; Supplementary Data **9**)  Dataset 9
Genes (188): CSRNP3, CFAP210, DPP4, GLS, GPD2, STK17B, GAD1, MARS2, CWC22, ZSWIM2, ACVR1C, MOB4, MAP3K20, GALNT3, ITGA6, CYBRD1, OSBPL6, TFPI, RFTN2, GCG, HOXD12, SCN9A, ITGAV, FKBP7, BAZ2B, CIRSR, FAP, XIRP2, HECW2, AKAP19, SLC38A11, GALNT13, METTL8, PGAP1, DNAJC10, ZNF804A, HOXD13, IFIH1, HOXD3, HSPD1, SLC4A10, LY75, SP5, ATF2, UBE2E3, TANC1, EVX2, HIBCH, OSGEPL1, ITGB6, HSPE1, TANK, PKP4, NAB1, ZNF385B, CCDC150, COL3A1, NR4A2, MYO3B, SCRN3, LRP2, ERMN, STK39, COQ10B, COL5A2, CERS6, UPP2, MYO1B, KLHL41, AGPS, DAPL1, CYTIP, PLCL1, UBR3, TMEFF2, HSPE1-MOB4, SP3, KCNJ3, MSTN, SLC40A1, WDR75, CAVIN2, CHN1, RPRM, SPC25, ABCB11, COBLL1, PJVK, DLX1, HOXD10, CERKL, KLHL23, BBS5, GTF3C3, ANKRD44, FRZB, SSB, STAT4, INPP1, NUP35, TTC21B, TLK1, PPIG, STAT1, SLC25A12, GCA, IFT70A, NFE2L2, C2orf66, PHOSPHO2-KLHL23, BOLL, SATB2, HOXD11, ASNSD1, SCN2A, HAT1, CCDC148, DNAH7, FSIP2, GRB14, PSMD14, PDE11A, HNRNPA3, LY75-CD302, NABP1, WDSUB1, FIGN, TBR1, WIPF1, GPR155, NEMP2, CD302, GALNT5, NCKAP1, ORMDL1, B3GALT1, NEUROD1, HOXD9, PHOSPHO2, ANKAR, ACVR1, SF3B1, PDK1, PPP1R1C, MTX2, PRKRA, GORASP2, SESTD1, RBMS1, ITGA4, CHRNA1, DHRS9, SCN3A, HOXD8, ITPRID2, DCAF17, ATP5MC3, OLA1, DYNC1I2, HOXD1, SCN7A, SCN1A, METAP1D, MFSD6, GULP1, ZC3H15, CDCA7, RAPGEF4, FAM171B, DLX2, FASTKD1, G6PC2, CCDC141, PLEKHA3, KCNH7, DUSP19, HOXD4, PDE1A, SLC39A10, PLA2R1, CALCRL, PMS1, RBM45, SP9, NOSTRIN, METTL5, LNPK, TTN

Column: 41467_2022_34523_MOESM11_ESM.xlsx-Ovary_amp_genes_conf_90-17q11_2; 41467_2022_34523_MOESM11_ESM.xlsx-Ovary_del_genes_conf_90-17q11_2
Caption: by tumor type (Fig. 2c, d; Supplementary Figs. 4f, g and 5a–d; Supplementary Data **9**)  Dataset 9
Genes (7): EVI2A, ADAP2, NF1, TEFM, RNF135, OMG, EVI2B

Column: 41467_2022_34523_MOESM11_ESM.xlsx-Ovary_amp_genes_conf_90-2q11_1
Caption: by tumor type (Fig. 2c, d; Supplementary Figs. 4f, g and 5a–d; Supplementary Data **9**)  Dataset 9
Genes (10): PROM2, TEKT4, FAHD2A, TRIM43, TRIM43B, KCNIP3, ZNF2, MAL, ZNF514, MRPS5
